Gene lists read by software from the paper's tables and supplementary files (Rummagene). Names were converted to human gene symbols, whatever the organism studied; row order is not kept.

Genes (13): TREM1, IL6, IL4, IL7, CCL3, CXCL11, CXCL13, IL27, TIMP1, CXCL9, IL17A, CXCL1, CXCL10
Column: main.nxml--Cytokines
Caption: Quantification of pixel density of the proteome array spots in cell culture supernatant of bone marrow-derived macrophages (BMDM) isolated from Tfr2+/+ and Tfr2−/− mice and stimulated with IFN-γ during 18h in the presence or absence of RuxoIFN-γIL-4IL-6IL-7IL-16IL-17IL-27ChemokinesCXCL1CCL3CXCL9CXCL10CXCL11CXCL13Inflammatory ProteinssCAM-1GM-CSFM-CSFTIMP-1TREM-1C5/C5a

Paper: PMC9932570
